Paper: PMC12789070
Source: Rummagene, which extracts columns of genes from supplementary tables. Genes are given as human symbols even where the study used another organism, and not in the table's order.

Column: 41598_2025_Article_30927.nxml-Table_3-Unnamed_0; 41598_2025_Article_30927.nxml-Table_4-Locations
Genes (9): SP1 SP2 SP3 SP4 SP5 SP6 SP7 SP8 SP9
